Paper: PMC12779222
Gene lists read by software from the paper's tables and supplementary files (Rummagene). Names were converted to human gene symbols, whatever the organism studied; row order is not kept.

Column: CGE-109-266.nxml-TABLE_1-Gene
Genes (23): IDUA FANCM RDH5 EIF2B2 HEXA BTD HPS3 ZMPSTE24 COL10A1 LIG4 ALPL HFE TACR3 ACADM CYBA RAG1 PKHD1 SBDS FLG KIZ PEX7 MMP13 FBN1

Column: CGE-109-266.nxml-TABLE_2-Gene
Genes (5): HFE BTD PEX7 FLG FANCM

Column: CGE-109-266-s002.docx-1-Gene
Genes (41): GJB2 RYR1 CNGA1 PITPNM3 NPHP3 ZMPSTE24 PRKRA GALNS ANK2 CPAP CADPS PEX7 FANCM C8A VCP SBDS FAM161A ANKRD52 KMT2C HCN2 KLF1 CLINT1 HIBCH RDH5 HPS3 TACR3 HFE AMPD1 CFTR DDX11 ALPL ABCA1 ACADM FLG IHH UVSSA SIX3 PLTP LIG4 BTD HMGCS2

Column: CGE-109-266-s002.docx-2-Symbol
Genes (49): KIZ RDH5 COL10A1 CYBA HIBCH TACR3 UVSSA LIG4 ALPL CNGA1 ITPR2 PRKRA GJB2 PKHD1 NPHP3 GLDC PEX7 IHH CA12 ANK2 ACADM RYR1 SBDS HEXA FBN1 FAM161A CPAP HPS3 LEPR HCN2 LRP5 EIF2B2 LONP1 HFE AMPD1 KRT5 GALNS BTD IDUA FLG KMT2C VAC14 RAG1 ZMPSTE24 FANCM MMP13 VCP HMGCS2 C8A
